Paper: PMC6687618
Source: Rummagene, which extracts columns of genes from supplementary tables. Genes are given as human symbols even where the study used another organism, and not in the table's order.

Column: MGG3-7-e807-s002.docx-2-Gene
Caption: patient and his parents. The primers used for Sanger sequencing are listed in Table **S1**  Click here for additional data file
Genes (17): EIF4G1, MYOCD, COL27A1, TTN, SSC5D, ZNF469, CLIC2, MADCAM1, ARSD, ZNF83, SPATA31A1, AGAP3, PER3, MUC3A, NOC4L, SAAL1, TRIM64B
